Paper: PMC9772571
Source: Rummagene, which extracts columns of genes from supplementary tables. Genes are given as human symbols even where the study used another organism, and not in the table's order.

Column: mmc1.docx-9-Gene
Caption: Supplementary Figs. S1–S9 and Tables. S1–S12
Genes (44): RB1, SEMA3F, NOTCH1, CIC, CDKN2A, WNT11, NF1, FUBP1, TTN, MET, SEMA3E, SOX17, DIXDC1, PTEN, SEMA3C, CCND1, PIK3CA, WNT2, SNAI2, HOOK3, CHD8, ATRX, PIK3R1, TRIM11, PLXNA2, RYR2, PAX6, SEMA3A, MUC16, CDKN2B, PLXNA4, FZD9, MYH6, WNT9A, EGFR, WNT7A, SHH, FZD1, PCM1, BCL9L, SORL1, TP53, NRP1, IDH1
